Paper: PMC5670244 (part 20 of 24)
Source: Rummagene, which extracts columns of genes from supplementary tables. Genes are given as human symbols even where the study used another organism, and not in the table's order.

Column: 41598_2017_15221_MOESM6_ESM.xlsx-GlattOut-Unnamed_289
Caption: The constructed network contained 21**5**  Supplementary Table 5
Genes (151): SLC19A1 VAV3 ZNF253 MCCC2 PPP2R2A POGLUT3 MAP3K3 POLR3A ZNF420 TRIB1 ITPKC SPAG9 TLR1 NIN UBE2M MED13L ZBTB5 RGS2 ITGAX STXBP2 SLC38A1 YIPF3 USP54 PTPRJ PIP4P2 ZNF827 SKAP1 DCAF1 SEMA4B MSL1 RBM23 STX3 USP16 TPRG1L PHC2 ZBTB7B SPOPL N4BP1 SPATA2 ZNF146 TBC1D1 MBNL3 TLE3 WIPI2 XPO6 SNX13 SLC22A4 SOD2 MTMR10 POLR3E KPNB1 TCEAL8 RBBP7 TSR2 TMEM209 ZNF529 NOP56 STAM2 FMNL1 PLRG1 NUDCD2 SBNO2 RINT1 SLC12A6 RC3H1 KDM4C PANX2 PTCD3 RASSF2 ZNF318 SC5D LRP10 PPIF SULT1B1 SORL1 SPTLC1 ZNF124 SRSF11 NUP50 PCMTD1 PPP4C TRUB2 IQGAP1 KDM4B ZNF227 MACO1 NFAM1 TOM1 IFNGR1 TRAPPC8 TERF1 MIDN UBA1 USP9Y RARS1 ZNF181 ZBTB41 WDR70 STX12 SLCO3A1 SLC38A6 MTIF2 LRRC25 NEMP2 ZNF232 NDC1 NECAB2 RALB PDIK1L RNF111 ZNF281 PXN S100P SRSF7 PPWD1 RHOA PRKX TTC3 STK40 MRPL9 TFDP1 KLHL2 ZFP62 TLCD5 NBEAL2 NDEL1 PPP3R1 NUP214 ZNF649 GTF3C3 SP1 AREL1 ZNF551 ZNF480 SAP30L PITRM1 SRGAP2 NT5C2 PCID2 TSEN34 PHF12 ST3GAL2 GRB2 ZBTB48 MTMR3 SF3A3 UBN1 RTN3 LYN PIK3R5 WWP2

Column: 41598_2017_15221_MOESM6_ESM.xlsx-GlattOut-Unnamed_291
Caption: The constructed network contained 21**5**  Supplementary Table 5
Genes (151): SPRYD4 TIPE1 ZFPL1 MTG2 PDLIM7 MAP7D3 SBF2 ZNF32 ZNF607 UBFD1 SLC9A1 ITPRIP NFE2 ZDHHC18 UROS S100P NUAK2 TMEM237 PLEKHA1 UBE2H MTHFS SEMA4A TNFRSF10C SQOR NUP54 NOB1 ZNF540 TAB3 PPP4R1 TIRAP SLC41A3 IFNGR2 SLC25A44 STAT3 NAF1 PXN PHF10 TAF9 ZZZ3 PYGL DCAF1 REPS1 LSG1 SPOPL TNIK ZNF124 TTLL1 SPPL3 TADA2A REPS2 MSN USP9Y TUBA4A LAMP2 SS18 KIF13A YIPF3 TRIM8 FOXO4 MRPS27 RIT1 NDC1 ZNF43 RHOG ZNF181 NPEPPS MMAA MTX3 RERE STAU1 RCOR1 ZNF121 PRKACA ZNF197 NUP205 POLA1 MTMR3 ZSWIM6 DYNC2I1 ZFP82 SRSF9 SRGN SUCLA2 ZNF569 H2AZ1 XPO4 IST1 STX3 VMP1 UBE2B PHF2 PINK1 POLR3D SDCBP OAZ2 MANSC1 RBAK TTC31 SLC25A37 PPM1D PFKFB4 STARD10 TFE3 SH2B2 ZNF567 NLRP12 ZNF286A ZNF320 KDM4C ZNF582 JDP2 ZNF175 PLXNC1 REM2 TMX2 MTMR6 COP1 PPP4R2 MBOAT7 PAQR3 RNF125 NEDD9 PRELID1 RASGRP4 MXD1 MEFV SPI1 SEC14L1 WWP2 ST3GAL6 PELI2 SF3B3 TLR4 SYF2 KDM6B TST PPIP5K1 ZBTB35 SMAD3 UBE2M TCTN3 XRCC6 NUCLEOLIN SMARCAD1 PTPRE TGFB3 SUV39H1 RNF169 LRP8 QPCT TADA1

Column: 41598_2017_15221_MOESM6_ESM.xlsx-GlattOut-Unnamed_293
Caption: The constructed network contained 21**5**  Supplementary Table 5
Genes (146): ZNF232 MRPS30 XPOT NSFL1C SNX18 NOD1 NUMB TGOLN2 UBN1 FRAT1 ZNF569 PPP6C POLR1E TFB2M SLC25A44 STARD4 ZNF816 KCTD21 PPFIA1 SEC14L1 H3-3B IFRD1 TLR4 ZNF146 TLR8 YIPF3 UBAP1 TRIM32 STX3 NFAM1 SRGN STX11 PRCP TIMP2 SRRD ZNF23 REXO2 PRKACB ZNF141 PYCARD PGM3 ZFP64 MAPKAPK3 TBC1D14 POLR3C LIN7A LPIN1 MCPH1 PLAC8 RGS18 KPNB1 RAB31 RMND1 YEATS4 DCAF1 SMARCAL1 ZNF343 NFX1 PXN STAT3 TADA2B UPF1 ZNF22 PPIP5K1 TMEM64 TALDO1 THOC2 TUBA4A UBE2W TRIOBP RFX5 PPOX TNFRSF12A SHISA5 MXD1 RASSF2 ZNF544 RFTN1 RNF220 MNAT1 RNF130 UTP14A MAP1LC3B VPS13A SNAPC3 STAU1 PPM1A GUF1 LRRC4 MAEA SLCO3A1 NOP56 PRIM1 MID1IP1 MYH9 KDM5D UTP20 SH3KBP1 ZNF568 ZNF302 RFC1 MNDA KDM6B TNFRSF1A TNRC18 TLR1 SF3A1 ZNF175 ZNF461 KDM4C R3HDM4 RNASEH1 NVL MTMR10 ZFYVE27 NDUFA6 UBA5 XPO4 ZNF641 STAT5B USP12 THUMPD3 KDM7A PI4K2B UBXN2B ICE1 STAG2 STXBP2 SCMH1 SHQ1 UBE2R2 TMEM127 VNN2 ZNF614 PHF23 PDIK1L TP53INP1 SHKBP1 TAB2 RMND5A SPRY3 OPTN NCF2 YTHDC2 PHF20L1 ZNF552

Column: 41598_2017_15221_MOESM6_ESM.xlsx-GlattOut-Unnamed_295
Caption: The constructed network contained 21**5**  Supplementary Table 5
Genes (141): STAT3 TOLLIP MXD1 THUMPD2 PRKAR1A MARK2 TBC1D14 RPAIN MSN MRM3 WAC ZNF286A SIGLEC5 YIPF3 NUP214 PUM3 LRTOMT RNF130 UBE3A TMCO4 TMEM167A STX3 TRPM7 SUDS3 MAP2K3 UBE2B MIOS SOS2 MIEF1 STAM2 ZZZ3 PPP1R8 SIGLEC9 ZNF548 UIMC1 PINX1 RAB3D ZNF318 HACL1 TAB3 SLC6A6 RAB24 SEC22C PURA PLEKHG3 ZNF260 TM9SF2 OAZ2 NDEL1 UQCC1 COP1 RIC8B RASSF3 TAF7 PPM1F PPM1B LPIN1 MIDN PPP1R13B WDR3 TREM1 ZBTB24 PALS1 RAB1B KIF20B UBR2 WAS ZNF675 SUSD6 PDLIM7 ZNF644 HADH NUMB KCMF1 ZPR1 UBXN2B STARD7 ULK1 TRIM59 ZNF480 STK25 PPIE SF3B2 CFAP97 STK35 MPZL3 RNF24 ZNF70 RGS2 ZNF225 RAB33B NAA40 SDCBP THOC1 RFXANK PRKACB PIK3CD TLR9 PHTF2 TRAPPC8 TWF2 SLC12A9 IL10RB ZNF195 SPI1 STX5 MYO1F ZNF586 VASP PPM1D CMTR2 PRKCB SLC11A1 RNF121 TBL1X SMARCD2 POGLUT3 PIK3CG TMEM164 RNF149 NPEPPS THAP11 MACO1 SUPT7L YTHDC2 NEK6 OSBPL2 ZER1 NIF3L1 ST6GALNAC2 LAMP2 MYL6 ZNF649 TRIM8 ZNF213 YARS2 NFIL3 MAP1LC3B2 TOP2B LSG1 SNX11

Column: 41598_2017_15221_MOESM6_ESM.xlsx-GlattOut-Unnamed_297
Caption: The constructed network contained 21**5**  Supplementary Table 5
Genes (142): UBFD1 WDR43 SOD2 SLC16A3 PPP1R12A NUP98 SLC43A2 RAB7A RAB35 NOP56 ROCK1 SLC9A8 TBC1D10B IL1R1 RPS6KA1 LILRA6 SP3 KDM4C RFX5 TMEM109 WBP2 YIPF1 PIP4K2B KATNIP G3BP1 TCERG1 NR3C1 PTEN SYNJ1 ZNF644 MYO1F THAP7 RMND5A NADK STXBP2 TRPV2 RNF167 TYK2 PINK1 NDUFB6 MYO9A SLC12A9 TSHZ3 SPG21 ZNF234 YPEL3 IRAG1 ZNF34 ZBTB5 PILRA PPP1R16B PTBP3 PJA2 PPP2R2D MAP3K4 ZNF420 LSG1 TET2 RBM23 MTMR14 TREML2 STAT5B KDM2B RPIA ZNF384 OSBPL2 PPP1R15A BLTP3B TIGD2 TNFRSF1A USP24 PPOX TFE3 ZNF675 SEL1L LIN7A TMEM33 PACSIN2 SMYD2 HCFC2 RNF13 SYK ZNF354C S100A9 ZNF530 NBR1 LSP1 CFAP97 KIF20B ZNF549 NDC1 STAT3 ZNF320 TSPO RGS14 ZNF287 UBE2H TMEM43 NKRF STK38L SUMF2 TMEM184B TPCN2 PYCARD ZBTB39 SIRPA PLEKHM1 STK40 ZNF516 SELPLG SRSF2 STAT6 ZNF780B SIRPB1 RHOG USP32 PIM3 TIMM21 N4BP1 NRBF2 RANBP6 PRKCD ZNF649 PHF2 PPIH LYN TMEM204 MRPL19 OAZ2 SUPT4H1 SVIL OS9 TGFBRAP1 VAV1 MCM3 ZC3H14 RNASEH2B RAB5B TMCC3 MAP2K4 ZPR1 TRMT6

Column: 41598_2017_15221_MOESM6_ESM.xlsx-GlattOut-Unnamed_299
Caption: The constructed network contained 21**5**  Supplementary Table 5
Genes (136): STX3 RNF103 RAB7A STX7 MTMR3 MAEA TXNDC12 ZCCHC4 PITPNA MAPK3 RNF149 WIPI2 TPP2 RNF19B TOE1 PAK2 PKN2 TIMM21 WDR27 UIMC1 NAA30 ZNF345 RP2 WDR45 TMCC3 UBN1 RGL2 NSUN7 RILPL2 PPP1R21 COP1 TM9SF2 ZNF420 SEMA4B STARD9 ZNF510 TCTN3 KLHL20 TEX10 KDM6B OSBPL2 ZBTB39 THOC5 SLC44A2 ZNF782 TAB2 NOM1 SELL TADA1 TRIM25 MXD1 PINK1 RASGRP4 LYN OPTN HCLS1 LRP10 NADK MLF2 RGS19 WDR75 ZNF37A SLC22A15 UBE3A RAD50 NEDD9 ZNF562 TLCD5 MRPL30 GPALPP1 RNF125 ZDHHC7 ZFP36 IL1RN TNFRSF10C USP4 ZNF384 PITRM1 TNNI2 PI4K2B TAPBP RPL26 SOS2 ZNF550 KLHL21 USP32 PRKACA SPAST PRPF39 NUAK2 TRPM7 S100P MANSC1 PACS1 USPL1 PPP1R3B ZNF746 SLC19A1 PLEKHG3 TSTD2 RRN3 PREX1 RAB5C TMEM127 NOL10 NRBF2 KDM6A PTEN TMPO MKNK2 PLXNA2 H2AC18 ZNF675 NCF2 TMEM126A STAT3 MAP3K5 N4BP1 TBL1X NCBP1 PTGS2 SSU72 USP9Y RAF1 OSGIN1 TMEM41A METTL15 TST STRN4 SLC16A3 UPF2 WAS TIMM22 GAB2 ZNF266 TRAF1

Column: 41598_2017_15221_MOESM6_ESM.xlsx-GlattOut-Unnamed_301
Caption: The constructed network contained 21**5**  Supplementary Table 5
Genes (136): POLR3C NOP56 MAP4K4 PPP4R2 RRAGC MAP2K4 TALDO1 SKAP2 PLCG2 ZNF568 SLC25A44 UBFD1 ZNF451 TMX2 PCCA VPS13A OS9 SLC9A1 PCBP1 NADK MLF2 TRUB1 POLR1F KNTC1 SULF2 NOLC1 STXBP3 SDCBP RAD23B PLEKHM1 MAPKAPK5 PRKACB SLC22A4 NCF4 TP53INP1 RGS2 RORA TMEM135 NSUN2 TFE3 RPP30 STARD10 ZNF566 ZNF235 SLC33A1 TMEM109 TADA2B SPI1 RARA TSTD2 MRPL35 SLC24A1 LASP1 RTN3 TIMM50 THUMPD1 PTP4A1 MTO1 TRAF3IP3 UBE2B ZNF420 NCSTN TAF12 TM2D2 TLCD5 QKI ZNF343 PLEKHG2 ZZZ3 NUAK2 MLH1 PPP2CA RHBDD1 ZBTB5 MAML1 TP53RK RIT1 NCOA1 RNF19B RNF111 SH3GLB1 TNRC18 LRRC25 PTCD3 TMEM134 TNFRSF1A RASGRP4 ULK1 DNAAF10 NFATC2IP PTAFR HLX UTP15 LPGAT1 ZNF567 SRGN GCLC XPO5 XPOT HEATR6 KIF20B SVIL RNF24 SUSD6 TBC1D14 PARP2 TSEN34 SULT1A1 UBAP1 ZNF383 WBP2 IL6R ZNF485 NCBP2 PLEKHO2 PRR14 TAF1B USP4 ZNF281 RAD50 MAP3K5 ZNF644 PBX2 NUMB WDR89 KIAA0232 RBM45 THYN1 WDR26 ZNF138 STAU1 RNF125 PPP3CC N4BP1 USP32 ZNF680

Column: 41598_2017_15221_MOESM6_ESM.xlsx-GlattOut-Unnamed_303
Caption: The constructed network contained 21**5**  Supplementary Table 5
Genes (142): LILRA2 OSBPL2 KIF20B PRKCQ STX3 PDHX TNRC18 TLE3 MRPS16 PMPCA MNAT1 ZNF3 PYCARD TARBP1 NCF4 PCID2 TRIOBP ZNF512 PPP4C NUDCD3 MARK2 SLC35A2 ST8SIA4 RILPL1 ZNF670 HMG20A ZNF420 RAF1 RPP30 MAPKAPK5 ZNF473 SPICE1 YARS1 LPIN1 LTBR RASGRP1 UFD1 PCNX1 PCCA TRAF1 STAT3 TREM1 TSPO MAP3K5 NUMB WWP2 RRM2B SLC43A2 TMEM134 TBXAS1 ZFP3 TPD52L2 TLR1 MMAA SMAD3 TGFBR2 MTR TMEM127 NBR1 WDFY3 TAF12 XPO4 SHOC2 ZNF804A SRP68 RPP38 WDR1 SLC6A6 RTTN HEBP2 RAB10 PRKAR1A PMS1 KRIT1 USP9X UBE2W RNF149 RASGRP4 SAP30BP SLCO3A1 TSEN34 UBE2H TCERG1 GIMAP6 KRABD5 PPP5C TANK PIP4P2 WAC MIS12 MAP3K4 KIAA1191 RNF145 ZNF507 ZNF438 ILF3 NFE2L2 NUP214 RIC8A NFIL3 ZNF594 KLF12 RNF130 NCF1 PNRC1 TMEM229B PSMC2 TTC21B PTPN12 SYK PLIN3 NUCLEOLIN SLC25A44 VAMP3 PPP2R3C ZNF181 NDEL1 ZNF766 WAS XPO6 TMEM167B SH3KBP1 WDR46 NONO TMX3 RASSF2 PLEKHA1 ZNF607 PTTG1IP TALDO1 TRAF5 NCOA4 TGFA PLRG1 TSR1 UNC13D TYW3 ZNF621 THUMPD3 THUMPD2 RBMX NR1D2

Column: 41598_2017_15221_MOESM6_ESM.xlsx-GlattOut-Unnamed_305
Caption: The constructed network contained 21**5**  Supplementary Table 5
Genes (135): SLC9A8 SKAP2 MOB3A MXD1 MBP POLE3 RRP8 ZNHIT6 SIRPD ZNF621 KLF12 ZNF678 ZWILCH TWF2 RAB8A KLHL2 PHF12 RIN3 TMCO6 RNF149 HMGN3 PSMB3 ZBTB47 YPEL5 SAAL1 POLR1F NUP98 USP14 UBA5 SLC44A2 THUMPD3 RPS6KA1 TRAP1 TMEM71 TRMT5 ZNF599 IRAG2 IPMK TALDO1 MBNL3 TRUB2 TIMP2 TYW1 TRIM25 UIMC1 NDEL1 TNRC18 ULK1 THYN1 ZNF782 NUMB PELI2 ZSWIM6 VPS33B RAB11A LYN SPIN3 PDK3 PURA XPO4 ZNF253 DCAF1 SLCO3A1 LAMP1 TNFRSF9 RRM2B TBXAS1 KLHL20 SUDS3 POLG2 RAB18 LILRB5 XPOT SLC43A2 PFKFB4 NOM1 TBC1D14 YIPF3 RSBN1L NRBF2 ZNF510 MAP4K4 STRADA BLTP3B RXRA CDC50A WDR75 TLR8 PRPS1 NR1D2 PPIL2 ZFP62 TSC22D4 TMEM167A RASGRP4 RCC1L ZNF649 PLEKHO2 POR PRKCZ RNF24 NCF2 RALB TGFBRAP1 TUBA1A NECAB2 WDR20 PSMD14 TIMM22 TDRKH MTCH1 ZNF43 GIMAP7 ST3GAL2 MNAT1 ZNF45 MMP25 TDRD3 STAG2 SMARCD2 TANK WBP2 SEC14L1 NIN PRKAR1A NUP133 RER1 RASSF3 HEMK1 PA2G4 PMPCB ZNF519 RECK TMEM184B SMARCAL1

Column: 41598_2017_15221_MOESM6_ESM.xlsx-GlattOut-Unnamed_307
Caption: The constructed network contained 21**5**  Supplementary Table 5
Genes (133): PACSIN2 WDR1 SIRPB1 WIPF2 PPM1A RTN4 WDTC1 RELT TCTN3 YWHAQ PHF23 USP19 SAMD4B NOP10 TNRC18 MYL6 TSHZ1 TMEM43 MAEA TCERG1 UBAC1 MRPL19 ZNF146 ZNF121 TLR1 TAX1BP1 GIT2 SLC12A6 ZNF782 RALGAPA1 NUP214 SP3 THYN1 ZNF519 RALBP1 WAC ZNF84 R3HDM4 NFAM1 TSR2 PLIN3 TSTD2 UBAP1 SPI1 RAD51B TYW3 ZFYVE16 NUP98 IQGAP1 TMEM109 POLA1 RBAK TNFRSF25 NCOA1 SMC5 HNRNPA3 TFE3 MARK2 PRMT7 KPNA4 TRIB2 POLR3C CDC50A ZNF675 LPAR2 PTPRE POLH NTNG2 SLC44A2 ZNF607 PHC2 OSBPL2 YARS2 ZNF286A MEFV RGS19 STAU1 PPM1F UNC119 STAT5B NDUFA6 MOB3A RP2 SDCBP SLC22A15 TOPORS RSPH14 HIRIP3 WDR26 ZXDB ZNF780B RSBN1L MBOAT7 NDRG1 NLRC3 KRIT1 UBE2Q2 RAB21 USP32 TOM1 RNF24 SLCO3A1 RNF123 PDPK1 YARS1 MNT RYK LRRK2 TTLL1 NEDD9 RBBP7 MTRR TLR8 TARBP1 STXBP2 PSMC2 TFB2M ZNF529 LANCL1 UBTD1 ZNF451 TIMM21 SPRYD4 SOD2 PGM3 RAB1A ZZZ3 ULK1 TBC1D3 NDEL1 VPS13A PTEN PSEN1

Column: 41598_2017_15221_MOESM6_ESM.xlsx-GlattOut-Unnamed_309
Caption: The constructed network contained 21**5**  Supplementary Table 5
Genes (125): TRPV2 PHF12 UBFD1 NUDCD2 RBAK ROPN1L PPP1R15A SPI1 TUBA1A STX3 METTL16 GLOD4 POLR3C NCOA2 TIMP2 WDR75 RHOG SMCHD1 RBM23 TOP3A ZNF91 ZNF45 PHC2 MYO1F UFSP2 LASP1 PSMD14 ZNF253 TMLHE RGS19 KPNB1 NEU1 RTN3 MPPE1 ZDHHC18 SNX11 RASSF3 TMEM33 ZNF746 UBXN2B SAP30L TMEM164 UNC13D USP5 MVP RAB3D ZNF681 KRR1 SAAL1 MEGF9 MRPS9 SLC19A1 TMEM109 NUP35 WDTC1 TFE3 ZNF544 SMYD2 PYGL SCAMP3 ZNF525 ZNF420 PSMC1 ZNF217 PTPRE SUPT7L MACO1 TDP2 H2AC6 THYN1 SEC14L1 RAB2A WIPF2 PPIH POLR3A MOB3A MCCC1 UBAP2 SMARCAD1 TRIM32 NECAB2 UBA1 RTN4IP1 TBL1X NFAM1 PSME3 RNF170 MAP2K3 PELI2 RANBP6 TWF2 SEMA4B LYST RAB33B MARK3 ZBTB25 SLC39A10 NRBF2 ZNF461 PLPPR2 SPOPL PPP1R12A TIMM21 HS1BP3 TIMM23 WDFY3 SPIN1 NUAK2 PPIP5K1 TOP1 OSBPL11 PHOSPHO1 YOD1 TMEM134 SRSF10 TRA2B YIPF3 MARCKS IST1 TPD52L2 UBL7 TDRD3 RBL1 NFE2 PADI2

Column: 41598_2017_15221_MOESM6_ESM.xlsx-GlattOut-Unnamed_311
Caption: The constructed network contained 21**5**  Supplementary Table 5
Genes (126): RNF44 TAB2 ZNF549 RPL7L1 SCMH1 SRA1 PCGF6 TRAM1 SORL1 PPP1R15B WWP2 MKRN1 MRPL19 TMEM88 USP14 NFIL3 NCOA4 PIK3CD SELL TSG101 PPP4C PPP2R2D KRI1 TADA2B UBE2G2 MRS2 UNC119 LILRA6 ZNF510 YPEL5 ZNF709 TLE3 TMEM203 PCID2 NUP43 NRDC ZNF558 YKT6 PHTF2 RAB24 NUFIP1 NAA30 TALDO1 ZNHIT6 TMEM134 TMEM106C XPO6 TMEM33 ITGB7 METTL2A MCCC2 TGFBRAP1 ZRANB2 RHOB PIP4P2 RXRB ZNF3 MXD3 MOCS2 TIMM23 TLR1 UBAP1 TM6SF1 UPF3B MAGED1 BLTP3B TBXAS1 NUP54 TOR1AIP1 LEO1 USP47 NGDN VPS8 UBTD1 ZNF507 WDR26 ZFAND3 UBN1 TTLL4 PPM1F HSPA6 RAB7A TFE3 HPS4 TRPC4AP ZNF592 SLC25A44 MBOAT2 SPAG1 MAP3K4 PFKFB4 RBPJ OSBPL2 SDCBP ZNF420 SEC22A PYGL NFAM1 PPP1R10 RNASEH1 SRSF4 RASGRP1 GLT1D1 RBM41 RAB8B RAD50 RBM47 SC5D ZMYND11 PTBP3 SNAP23 LAMP1 PHF21A TRMT2B TNFRSF10C XKR8 SEMA4D LRP10 SLC40A1 RTN4IP1 WRN PTAFR ZYX PPP3CC TYK2 UBE2N

Column: 41598_2017_15221_MOESM6_ESM.xlsx-GlattOut-Unnamed_313
Caption: The constructed network contained 21**5**  Supplementary Table 5
Genes (127): TLR1 SPATA2L TMEM45B ZC3H11A TMEM127 WWP1 BLTP3B THOC1 SEPHS1 PRKACA MCTP2 ULK1 USP9Y MPHOSPH9 UBA5 PCNX1 NLRP12 RAB21 PPP4R2 TCERG1 HSPA9 PPP1R15A PRKD2 ZNF510 MOB3A RAD23B MAPK3 ZNF746 LMLN RPE TMEM33 ZBTB25 S1PR4 LILRA2 TP53I13 MYO1F NUMB WAC ZNF559 HSD17B11 UTP15 PTEN TRIM8 TMEM167B UBE2W UPRT NPEPPS SEC14L1 ZNF711 PI4K2B KDM7A UMPS MME MAML3 TOE1 ZNF551 GMFG PHF23 TNFRSF1A RALGAPA1 TMEM91 TMEM11 ZNF260 RAC1 NSUN2 ZNF549 NTHL1 SETD1B SNX10 ZRANB2 NFE2 TTC4 SEMA4A ST6GALNAC2 SEL1L TMEM116 ZNF461 TTC31 PACSIN2 MCM3 TM9SF1 NEDD9 YTHDC2 RNMT LAMTOR1 TLN1 NCBP2 RAD50 ST3GAL2 PDK3 RBL1 UBP1 TBC1D1 NUP54 NUP42 SRSF7 RTN4IP1 UNC13D SPI1 UBE4B REPS2 PIK3R5 RECQL SLC9D1 TFEB SMARCAL1 PPP1R18 MTCH1 TGFA SP2 REPS1 LAMP2 USP32 XPO5 LSP1 TALDO1 NHLRC3 ZFP36L1 ZBTB34 SDCBP MBP TRAF2 USP37 PHC2 SLC35B4 RHOG RAP1GDS1

Column: 41598_2017_15221_MOESM6_ESM.xlsx-GlattOut-Unnamed_315
Caption: The constructed network contained 21**5**  Supplementary Table 5
Genes (126): USP19 RAF1 SOS2 COP1 ZNF280B RANBP1 ZBTB9 TBC1D1 SIK3 PAFAH1B2 UTP14A PIP4P2 SPI1 PILRA TXNDC12 USP12 NFATC2IP PHOSPHO1 MARK2 IARS1 TRMT6 RPIA SRA1 NUDCD3 NAA15 MNDA ZNF117 PECAM1 SELENOW TM2D2 PTPN12 TCTN3 NUP214 TP53RK LAMTOR3 HSDL2 ZNF512 PRKAR1A UNC93B1 TUBG2 ZFYVE16 RECK PRDM8 UBN1 RASGRP4 UTP15 SERTAD1 LANCL1 ZNF623 RAB27A NT5C2 MAP3K4 THUMPD3 MTFMT SMG7 RFFL PINK1 NIF3L1 TMEM184B PTGS2 RELT ZNF569 MECR GMIP PPP4C SH3KBP1 WDR26 MCCC2 SEPSECS MPP1 NFIL3 NPL ZNF480 XPOT VMP1 SAMM50 RARS1 TYW1 PRR14 ZBTB39 ZNF717 STAT5B ZDHHC17 NNT CDC50A MRPL1 TRIP12 NVL SLC44A2 STAT3 PRPF39 RIC8B XPO4 PRKACB KCMF1 NCF1 TNFSF14 TOMM70 RAI1 MEFV LTV1 SEPHS1 SEC22C ORAI2 TMEM127 PCYT1A SEC22A ZNF571 STAMBPL1 UBIAD1 TLR4 RPAP2 UBE3A LILRA6 ZBTB34 SERINC1 TMCC3 VAV3 TMPO TBC1D14 STX10 USP3 VASP ULK3 LRRC25 TMEM164

Column: 41598_2017_15221_MOESM6_ESM.xlsx-GlattOut-Unnamed_317
Caption: The constructed network contained 21**5**  Supplementary Table 5
Genes (129): ZFYVE16 USPL1 TLE4 VRK3 ZNF525 SH3KBP1 SHOC2 PDE6B WDR46 TMEM184B PAK2 MAP3K5 MAEA LSG1 ZBTB40 MED13L SKA2 ZNF286A RGS2 RXYLT1 MPZL3 PTPRE SH3BP2 TMX2 SP1 TSTD2 TNFRSF10C SSU72 STXBP2 UBXN8 STAT5A IDS ZNF75A RINT1 TMEM70 SERINC1 VAMP4 YARS1 TUBGCP3 TMEM33 PSMG3 RPS6KA1 ZNF599 YARS2 SRSF2 SAMD4B TLR4 UROS STK16 SELPLG ORC5 KCNE3 WAC SERPINI1 NNT SDCBP ZDHHC4 PA2G4 TECPR2 PREX1 NFIL3 RAP1A ZNF438 RAPGEFL1 MEGF9 NOP56 IARS2 USP12 TMEM140 ZNF570 VASP TMEM71 RER1 UTP15 ZNF569 SREK1IP1 RHOG NIT2 TM9SF2 LRP10 PRRC2A TSR2 UBE2B ZNF70 LEO1 MXD3 PRKCD RIT1 NLRP12 MBNL3 MTMR14 TBL1X PLEKHG3 NUMB NRBF2 ULK3 PIK3CD NCF2 PINK1 UBE2Q2 TMEM109 ZNF106 NUP43 SIRPB1 PRKAB2 GNAI2 SIRPA NAA30 TRMT1L SLC6A6 RAB2A RASGRP4 MRPL9 TOE1 ZNF20 PELI2 WDR35 TREM1 STX3 PINX1 TOP3A MCM3 ZNF681 URGCP LAS1L SOS2 THYN1 NCBP1 RASSF2

Column: 41598_2017_15221_MOESM6_ESM.xlsx-GlattOut-Unnamed_319
Caption: The constructed network contained 21**5**  Supplementary Table 5
Genes (124): ZNF267 SUDS3 SETDB2 TNFRSF1A SNU13 MTR PLEKHM1 SIRPB1 ST6GALNAC2 PIP4P2 RNPEP ZFYVE16 NAA35 ZFAND3 ZNF230 YPEL5 QTRT1 LSG1 RBAK PAAF1 TMEM33 IFFO2 RFC1 NOC3L RAP2C LMAN1 SPI1 TSNAX SF3A3 RASSF3 GNPDA2 PCNX1 MEFV STAT6 QKI ZBTB5 VEZT OSBPL2 UCHL5 VASP STX3 ZXDB SGTB RIT1 RBBP7 ZNF549 TMEM50B UBXN2B SPOPL YIPF3 UBAP1 TLE3 TNFRSF1B NUP188 PTBP3 TNFRSF10C USP3 WDR89 PRKACA MEX3C WDFY3 MAML1 PHF23 TRUB1 TREML2 MRPS21 PDPK1 TOPORS PLCG2 NPEPPS NSUN2 LSP1 MYO1F SUPT7L PLEKHA1 TRAF3IP3 UTP15 RNF10 SLC25A32 SLC6A6 NOM1 YPEL3 PINK1 RASGRP4 TMCC3 UMPS UBA2 LMBRD1 TFE3 SH3GL1 UBE4A NCF4 ZNF420 PSMB3 SRSF7 PXN OS9 RNF149 TM9SF1 USP16 ZNF804A SLC9D1 SKAP2 IER3IP1 SCAP SKIL MBOAT7 ZNF573 WBP2 RRP15 KDM2B TDRD3 WDR45 TOP1 MRFAP1 RAB33B ZNF639 TMEM234 USP11 MAPK1 PSMC2 ZNF607 STAT5B NCBP2

Column: 41598_2017_15221_MOESM6_ESM.xlsx-GlattOut-Unnamed_321
Caption: The constructed network contained 21**5**  Supplementary Table 5
Genes (126): RAB5A BUD23 PELI2 MIS18A TMEM59 TOP3A PIP4P2 PAK1IP1 GNPNAT1 PTEN PISD USP36 MAP2K3 USP37 MKNK1 NIN WDR75 RORA MARCKS SIRPB1 ZZZ3 PSMD14 TNFRSF1A SHOC2 UBE2M SRP68 ZBTB24 TFE3 R3HDM4 TMEM43 PACSIN2 KIAA0232 ZDHHC18 ZNHIT6 ZNF84 ICE2 SS18 RGL2 NOP56 PTAFR SMG7 SLC39A10 MCPH1 USP15 MVP IFITM2 ULK1 MGAM ZNF594 THOC5 TMEM11 RNF24 TRIB1 SVIL ZNF639 TOR1AIP2 PFKFB4 TLR9 TADA1 ZC3H11A WDTC1 ST8SIA4 NDEL1 SLMAP MRPS31 TMEM62 TPD52L2 WRN ZC3H8 PLEKHM1 MRPS30 TTC27 SLA NUP210 RBM22 UBE2W STK35 TNFRSF10C RHOG IKBKG WBP2 ZNF558 OSBPL2 WDR26 RTTN STAU1 USP19 RASSF2 ZNF217 NPL SIPA1 RNF13 ZNF586 RASSF3 STAT6 NT5C2 RAB11A TUBG2 TALDO1 TMEM109 SF3B3 RAB1A NDE1 WDR4 WWP1 NAA15 PLEKHO2 VPS45 SLC22A1 ZNF281 NUP43 PILRA RECK LTV1 TNIK PRR13 LPIN1 UCKL1 TSR2 PLXNC1 SYNJ2BP ZNF507 SETD1B LTBR SIDT1 ZFYVE1

Column: 41598_2017_15221_MOESM6_ESM.xlsx-GlattOut-Unnamed_323
Caption: The constructed network contained 21**5**  Supplementary Table 5
Genes (120): PLCG2 NAA30 TMEM120A PCBP1 GOLGA2 ZSCAN30 NPEPPS MRPS9 UTP15 RGS14 SF3A3 SLA IFRD1 TMEM11 ZNF263 RBMS1 AREL1 TRAP1 STARD10 UNG SIGLEC5 RGS19 YPEL3 MOB3A ZNF607 ZNF709 SLAIN2 XPO4 RBM23 UBIAD1 ST6GALNAC2 LYRM7 ZFP30 UTP14A PYGL KMT2E MIDN WAC ROPN1L LRRK2 MNDA RTN4 NFAM1 RAB35 TSG101 MAML3 VAMP3 OSBPL2 TADA1 PACSIN2 PTPRC PHF20L1 ZNF519 POLH ZFAND3 UBA5 ZBTB41 UBE2W TNFRSF1A TAF1B RAB5B TPD52L2 PHC2 TMEM33 STAT3 RAB18 UBP1 ZNF567 RABGGTB SIRT7 ZDHHC17 RGS2 TLR6 RAB31 MSN TNNI2 MAEA TREML2 NRBF2 PKN2 NBEAL2 RNF149 SMARCAL1 TMEM127 ZBTB1 UNC119 ILF2 PSMB3 NPL NUAK2 RWDD2A WIPF2 MAPK13 SLC12A6 TRIM25 STK39 WAS TAB2 RAB1B SNRPA1 STX3 PALB2 UBE2R2 TRNT1 PNRC1 MYO1F MARK3 TBC1D14 SLC6A6 STX10 THUMPD3 ZRANB2 RNF125 NDEL1 ZER1 USP4 OS9 SLC25A44 ZNF175 SAMM50

Column: 41598_2017_15221_MOESM6_ESM.xlsx-GlattOut-Unnamed_325
Caption: The constructed network contained 21**5**  Supplementary Table 5
Genes (121): ZNF549 SLC12A4 STK40 NFAM1 ZZZ3 TTC16 NAPEPLD SLC9A1 PCID2 LY96 MAPK3 UNK MAP3K4 TRAPPC8 MYO9A MCCC2 TMEM41A UCKL1 PHKA2 SLC6A6 INTS2 MOB3A ZNF568 NUP107 SLC11A1 RAB43 SCMH1 UROS PNRC1 TRIT1 VASP RER1 TMEM164 RC3H1 RNF121 OBI1 ZNF354A MPZL3 SIGLEC9 SVIL ZC3H14 UPRT TRIM44 VEZT SNRPC RTTN NUCLEOLIN RRP8 TOR1A RAB35 IL17RA RAB7A SMARCAL1 MIS12 TRAPPC2L WDR70 MAP3K3 RAB1A TDP2 MTA2 UFM1 PIGO ULK1 WWP2 PADI2 RHOG TOP1 SLC9D1 NQO2 NRDC ZBTB1 STEAP4 SLC12A6 NRBF2 SLC22A4 MTBP RAB5B TALDO1 ZBTB33 ZFAND3 TMEM192 STRADA OSGIN2 TAF3 MAEA PTCD3 CCAR2 POLR1B POLR3D UBE4B NFKBIA TSR2 ZSWIM6 GOPC ZNF592 ZXDB TRIM25 WDR54 UFSP2 PCCA TCERG1 ZBTB24 RPAIN OSBPL11 PLEKHO2 TSEN34 WDR26 ZNF34 RAB21 ZNF106 RXRA TP53INP1 ZFYVE16 RAB3D SKA2 MOCS2 ZNF232 POLR1C NUMB ZNF623 RABL3

Column: 41598_2017_15221_MOESM6_ESM.xlsx-GlattOut-Unnamed_327
Caption: The constructed network contained 21**5**  Supplementary Table 5
Genes (125): UBXN2B ZNF827 TNFRSF1A SMAP2 TMEM234 PDHA1 GPN1 PIH1D1 RAD23B SLC25A35 TSEN34 SP3 MALT1 NNT ZFP1 SRGN SLC6A6 OSGIN2 ZFP36 ZFAND5 IFT54 SMCHD1 RILPL1 NUP214 SKI MMP25 RTN3 RARS1 TPD52L2 SDCBP PURA WDR36 NUP133 ZNF117 TLR8 RFX7 PALB2 USP3 ZNF235 RNF13 ZNF416 MPZL3 MARK2 POLA1 STK25 POLR1C IL18RAP KIF13A POMGNT1 MPHOSPH9 WDR4 TUBA1A TALDO1 MDC1 TTC4 SNRPD1 NRBF2 SLC25A44 RCOR1 STXBP2 RAB2A RPS6KA1 TARBP1 ZFYVE16 NRDC SLC19A1 MTMR14 MTFMT TRAP1 ZFP14 TRMT6 ZNF570 TMEM127 RORA PLXNC1 WDR74 NT5C2 LYN TRIP12 ZNF746 ZBTB47 STX10 PIGU ZBTB33 USP12 ZNF248 MAP3K4 SYNCRIP RAB43 NBAS UMPS ZZZ3 TREM1 NKRF ZNF800 RYK ZNF569 UGP2 TRUB2 PDLIM7 WDR75 IP6K1 N4BP2 RAB5C UPF1 SIRPA UNC13D RAB21 TDRD3 POP1 RABGGTB MRPL9 TTC31 NUMB TRIM8 OSTF1 WDTC1 URGCP ZNF701 MAP7D3 XPO5 RILP SACS TMEM88 NEK1

Column: 41598_2017_15221_MOESM6_ESM.xlsx-GlattOut-Unnamed_329
Caption: The constructed network contained 21**5**  Supplementary Table 5
Genes (115): ZNF3 TBC1D14 RAB2A ZDHHC7 SACS USP14 RGL2 RALB UPF3A TRUB2 SLC6A6 ZNF106 RAD50 ULK3 NUP98 MTMR10 SMARCAD1 ZNF84 MRPL9 MAP3K3 TRIM32 TSEN34 IL6R MRPS30 RAB33B PCID2 TTC31 SUPT7L ZNF827 MAP2K4 SRRD UPF1 MAPK3 ZNF20 TMEM91 UMPS RMI1 MAST3 POP1 NSUN2 SNX10 RXRA RAB7A RNF167 WWP2 SLC16A5 TRIM39 RBCK1 IQSEC1 NT5C2 NUAK2 SMAD3 NOM1 MED13L ZNF571 SLC30A5 TBC1D1 PPIH NUP214 PINK1 P2RY13 UBAP1 UBN1 ZNF318 MRPS27 SERTAD1 TTLL1 PDHX SEC14L1 MAPKAPK3 NBEAL2 VEGFB WAC TNFRSF1A TPP2 STAT3 ZBTB41 NLGN3 KLHL2 SPAST ZNF22 S100A9 TSHZ1 ZNF225 XPO4 TBC1D30 ZNF530 SLC9A1 USP19 NAA25 WDR46 TMEM109 TECPR2 ZNF217 MTRR OSTF1 RNF149 STX3 PWP1 TBL1X RNF130 PIK3CG RRP15 ZNF607 TRIM25 MOB3A XRCC4 ZSWIM6 XPO6 RAD51C PHC2 WWP1 POLR3A SLC41A3 GRB2

Column: 41598_2017_15221_MOESM6_ESM.xlsx-GlattOut-Unnamed_331
Caption: The constructed network contained 21**5**  Supplementary Table 5
Genes (113): MYO1F MAP3K4 ITGAX NOP56 ZAP70 TMEM33 OSBPL2 MEFV NUP43 SKP2 RRN3 SIPA1L2 TBC1D14 RALY OSTM1 USP8 SLC38A9 OS9 SUDS3 MRPS18B RBMS1 RBM45 SEMA4B PPP1R15A UTP18 MRPS30 YIPF3 TUBB NOC3L TST RTN2 NUAK2 UBR2 ZNF319 ZPR1 SRPK2 TPD52L2 USP3 MTMR6 ZNF623 WARS2 SLC19A1 UTP3 ZNF343 TOM1 RAB33B SULT1B1 ZNF281 RRM2B TTLL1 RAB35 TEX10 TRIM59 SCAI SNRNP40 SMAP2 WDR54 PHF12 MAP3K12 WWP2 ZFAND6 PINX1 TSEN34 MARK2 UBP1 NUMB ZNF91 NAA30 ZFP90 STRADB NUP54 RAF1 PPM1D MRE11 PPM1F DCAF1 ZBTB7B SAMM50 RPL7L1 RAC1 PAIP2 ZNF117 SNX18 SNRPA1 GSK3A TXN TSTD2 UTP15 UBAP1 UBE2N NCBP1 YTHDC2 RNF111 INO80 PDLIM7 ZFP14 SMYD2 ZNF639 TSR2 RGS2 POP5 TBL1X ZNF234 TADA1 MBD6 IRAG1 PELO TFE3 SLMAP RAB5A ZNF230 ZNHIT6 LAMP2

Column: 41598_2017_15221_MOESM6_ESM.xlsx-GlattOut-Unnamed_333
Caption: The constructed network contained 21**5**  Supplementary Table 5
Genes (116): ZNF514 MBNL3 VPS4B MRPS30 ZNF213 SLC67A1 RAB5C SH3BP5L OSBPL11 SLC9A6 RAB5A TADA2B PJA2 UBXN2B SURF2 SPI1 TCERG1 PDPK1 VDR ZNF260 PPIH RALB TALDO1 VPS39 METTL2A USP32 ZMPSTE24 SNRPC ZFP64 SCML4 ZBTB24 TRIM25 VAMP4 XPO5 SIRPB1 RAB8B RPP30 NRBP1 PPM1F RECQL ZNF267 TDRD3 NVL PPP1R3B OAZ2 ZZZ3 UBN1 TMEM41A PFKFB4 TPRG1L NOL11 ZNF664 PLAC8 RHOG SLC24A1 ZAP70 ZMYND11 RSBN1L RRP15 SMARCAL1 ZDHHC18 OTX1 UBAP1 PPP1R10 RARS1 URGCP NADK MRPL19 ZMYM1 UBA5 MAP3K5 GTF2H3 LAMTOR3 MRS2 THOC5 MAP7D3 RBAK ZSCAN30 NCBP2 ZNF691 STAT3 TSEN34 RXRA TBXAS1 MXD1 MSL1 SNN ZNF3 USP12 NUP214 ZNF263 STAM2 ZXDA P2RY8 TUBG2 IPMK THOC1 TBC1D1 ITPK1 ZNF34 SCMH1 NUMB PIK3CD NUP98 MYO9B SP1 WDR26 ZFYVE1 RBPJ RNF169 PAN2 RALGDS UBFD1 VASP TTC21B TTLL1

Column: 41598_2017_15221_MOESM6_ESM.xlsx-GlattOut-Unnamed_335
Caption: The constructed network contained 21**5**  Supplementary Table 5
Genes (113): USP3 ZNF550 TFE3 RABGEF1 SOS2 YARS1 PKN2 ZMYND11 NCF4 STAU1 ZMIZ1 PPP1R3B SLC25A36 SLA ULK1 PIK3R5 RAD1 MRPS9 PPP1R15A ZXDB RCOR1 RASGRP1 ZNF646 ZNF20 ZNF516 VPS36 WAS RAB5B ZFAND3 OAZ2 NUP214 PAFAH1B2 WDR43 SPI1 ZCCHC3 RUFY3 MSN WDR46 TRIM44 ZNF281 SP3 NOTCH1 PGAM2 ZNF599 ZNF467 TALDO1 UBA1 PLBD1 SPEF2 NAA40 TDRD3 RASSF2 RFX1 BLTP3B SDCBP TAF5L WAPL SMARCAD1 ICE2 NSFL1C ZNF709 MAP4K1 ZNF75A ZNF22 SLC25A30 MKRN1 VASP PACSIN2 UBE2B SORL1 MBOAT7 USP12 SDR42E1 RYBP RILPL1 RBM41 MTMR14 IRAG1 ITPRIP UBE2W PPM1F TMEM45B S100A9 MBNL3 RASGRP4 UBL4A ZBTB7B MIER3 THUMPD3 ZNF343 UPF3B SLC15A3 GTPBP4 PHC2 NUP98 RNF220 USP32 USP4 TCEAL8 SRSF8 UBE2G2 UBAP1 OSBPL2 TIMP2 PPP4R1 NACC2 OGFOD1 RRP1B TSEN34 IPO9 PDCD11 LAT2 ZNF267

Column: 41598_2017_15221_MOESM6_ESM.xlsx-GlattOut-Unnamed_337
Caption: The constructed network contained 21**5**  Supplementary Table 5
Genes (111): RBM28 PDXDC1 UBXN2B ZNF800 STXBP3 MIS12 THOC5 RTN4 VRK3 ZNF816 SART3 YTHDC2 UBN1 ZFP36 TFE3 UPF1 ZNF827 RNF26 MCCC2 ZNF3 PREX1 MBP TNFRSF9 SMC2 ORMDL3 PLCG2 NECAB2 TLE3 REPS2 USP14 JDP2 NUMB ZNF486 ZER1 SERPINI1 RAB7A PHF12 SELL RGS14 WDFY3 TRIM8 UBFD1 SRA1 UBIAD1 UIMC1 SAMD4B USP46 RNASEH1 PPP1R18 USP54 PRKACA TCF20 MKS1 PPP3CC SP3 ZC3H8 PAK2 WAS NVL VMP1 NEMP2 TBC1D1 SP1 TAOK3 WDR59 OSGIN2 PRKX RBMX SLC12A6 SLC16A5 UBE2H MCPH1 ZNF345 RCOR1 NAE1 IST1 WBP2 ZNF562 MRS2 SNRPD3 NPEPL1 ZNF689 ZNF106 ZNF195 NBR1 ZDHHC4 YPEL5 PGRMC2 RAD50 OSBPL2 SCNM1 ZBTB35 UBAP1 NCBP2 PBX2 PINK1 TLR8 MSL1 RASGRP4 MVP ZNF416 SRRD THUMPD3 STEAP4 SLC26A2 MTFMT LBR MAPK1 STAT4 ZNF558 RABIF

Column: 41598_2017_15221_MOESM6_ESM.xlsx-GlattOut-Unnamed_339
Caption: The constructed network contained 21**5**  Supplementary Table 5
Genes (109): ZDHHC12 ZWILCH ZSWIM6 ZNF607 SLC25A44 ZNF22 SLC19A1 ZRANB2 SPAG9 TFE3 MYO1F ZNF343 VRK3 THBD WIPF2 PREX1 MLKL PACS1 ZFP36L1 NCF2 PTAFR DPH7 TENT4A UCKL1 ZNF195 ITFG2 ZDHHC7 PINX1 WDR75 RXYLT1 SAP30BP HADH REM2 RNF125 WAC WBP2 ST8SIA4 KDM4B YY1AP1 SLC16A3 NUCKS1 TUBA4A ZNF383 PHKA2 MTMR10 RTTN UIMC1 PLEKHM3 ST6GALNAC2 REPS2 WDR26 UBE2H TET2 TBL1X PHF23 TLE3 METTL18 RAC1 ZNF17 MLF2 ZNF76 TMEM127 WDR45 SLFN5 UTP14A RASGRP4 TMEM41A PLEKHM1 TMEM11 ZFYVE16 RNF14 ZNF614 COP1 ZNF696 SOWAHD ROCK1 OAZ2 PACSIN2 TMBIM6 SDCBP RBM47 ZNF827 UBE2W PPP4C ZBTB7B MCM3 UMPS SP2 NFAM1 SERPINA1 USP32 PRKCD PECAM1 TNFSF14 RASSF2 ZRANB1 UBXN2B NASP RAD23B LILRA2 NUP205 SETDB2 STX3 MSN MCCC1 KMT5B PRKCB DCAF1 OSTF1

Column: 41598_2017_15221_MOESM6_ESM.xlsx-GlattOut-Unnamed_341
Caption: The constructed network contained 21**5**  Supplementary Table 5
Genes (108): ZFP14 SF3B3 PHC2 MLX PILRA PRKACB MTMR3 STXBP2 UBN1 SPAST LIN7A MCPH1 TCEAL1 PATZ1 NCF1 RFFL USP3 TMCC3 UMPS ZDHHC18 PTTG1IP WDFY3 SMARCAD1 RNF130 MTMR10 ZXDB PLCG2 MCMBP TPD52L2 ZFYVE16 NLRP12 PELI1 MIER3 ZNF451 MCCC2 NUP214 SLC6A6 PBX2 PLEKHM3 PELI2 TMEM41A ZNF184 PLXNC1 P2RY13 RANGAP1 WAS PTAFR PAF1 OSBPL2 SEC22C SREK1IP1 RBBP7 ZNF175 TIMM21 TRIM13 PLEKHM1 ZSWIM6 RERE SLC9D1 ZNF91 TLN1 ZNF25 WRN UBE2M NCOA4 STAU1 NUDT21 WNT10B STAT3 PREX1 N4BP2 UBXN2B ZMYND19 KDM4C RNF40 RAD23B VMP1 TAB2 SUMF2 ZDHHC21 ULK3 WIPF2 WBP2 TGFBR2 RBL1 SLC67A1 SSH3 ZNF235 ZNF675 VRK3 ZNF41 PARP2 SLC19A1 RFC1 RP2 RGS18 SRSF4 PTPRE NCF4 WDTC1 RXRA WWP2 TMEM127 SCAP WDR4 ITPRIP TMPO SIDT1

Column: 41598_2017_15221_MOESM6_ESM.xlsx-GlattOut-Unnamed_343
Caption: The constructed network contained 21**5**  Supplementary Table 5
Genes (108): UROS MEFV RGS14 FAABTP PAK2 WWP2 PBX2 WIPF2 POMGNT1 YARS2 PLEKHO2 SH3GLB1 RALB NUP133 PECAM1 PTPRE TLR4 NUP43 PCBP1 SMARCE1 PLXNC1 SLC25A32 MYO1F RRM2B TADA1 NEK1 RNF44 ZNF451 XPA SPOPL MXD1 STEAP4 RBM28 NAA25 WDPCP NLRP6 TRIM59 WAS PLEKHM1 ZNF32 PXN ZNF195 MIS12 SUPV3L1 QPCT ZNF133 NDEL1 SLC9D1 TALDO1 PHC2 PELI2 S100A6 TLE3 MNDA TM2D2 ZNF516 PINK1 MOB3A HCK ZMAT5 ZBTB39 RARG PTAFR RPN1 TAB3 SF3B6 ZFP82 MCPH1 RGS2 XRCC5 WBP2 UBAP1 THUMPD1 MED24 ZNF746 ZNF235 SLAIN1 STAT5B LMBRD1 SSB TMEM120A ZXDB SMARCAL1 TNFRSF10C PCNX2 KBTBD2 ZNF22 KDM5C USP32 WAC RGL2 MACO1 PACSIN2 UBP1 UBFD1 COP1 SCRN1 ZNF354A WIPI2 NDST1 PTCD3 STAT6 RECK STRN4 MTMR3 XPO6 PHLPP2 ZNF512

Column: 41598_2017_15221_MOESM6_ESM.xlsx-GlattOut-Unnamed_345
Caption: The constructed network contained 21**5**  Supplementary Table 5
Genes (102): TMEM127 SSBP1 R3HDM4 ZW10 PELI1 KDM6B ZNF641 WDR4 RAB11FIP1 RHOA PBX2 RGS19 TMEM184B PPM1A N4BP1 PCYT2 PTP4A3 LPIN1 RAP1A TMEM128 RHOB XPO5 ZDHHC7 TBC1D14 PHF12 ZNF25 ZMYM1 SLC35A2 PELI2 PNO1 ZNF320 ZDHHC18 ZNF514 SMC2 TAF6L PDPK1 MEFV S100A9 USP32 NAA30 STK16 SHOC2 MLX TALDO1 SLC35B4 ZDHHC5 PHC2 SEC31A NNT NFAM1 RIT1 TLR6 RXRB ZNF260 RHOG PCBP1 ZNF263 XPA KCMF1 STX4 PLIN3 MPP1 VAV1 RTN3 PINX1 TMEM41A PXK SNN TNFRSF10C TNFRSF1A HCLS1 PILRA UBN1 PTCD3 TRMT11 NUP155 ZFAND3 XRN2 YIPF3 ZNF467 UBE2B WDFY3 NEU1 ZNF16 WIPF2 RBM41 STX3 WDR1 ZZZ3 MLLT6 DYNC2I1 RB1CC1 USP36 ZNF687 METAP1 THUMPD3 SRPK2 VAV3 NEDD9 RSBN1L SLC30A4 OS9

Column: 41598_2017_15221_MOESM6_ESM.xlsx-GlattOut-Unnamed_347
Caption: The constructed network contained 21**5**  Supplementary Table 5
Genes (100): ITPRID2 ZNF568 RNF144B NFAM1 SUDS3 SEMA4B STAT6 SORL1 ZNF510 RBPJ MPRIP TCERG1 ZBTB34 NPEPPS YWHAB NCF2 PHF21A TMEM43 NFE2 SLCO3A1 PLAUR FASTKD4 SACS RAB3D XPO6 ZNF146 POGLUT1 WDR75 YIPF3 MNAT1 XPO4 UBE2W NAF1 SKAP2 STX3 USP5 TMEM91 PECAM1 RAP2C ZNF664 ZNF28 TBC1D1 RHOT1 HACD3 VMA21 HEBP2 VAPA MNDA RYBP NFIC PUM3 PPM1D SUPT16H TRMT5 ZNF32 TLR8 ZYX TPD52L2 OSBPL2 ZNF516 TMEM229B PFKFB4 SPI1 SIAH1 ULK1 WAC PLXDC2 SLC38A1 KCNE3 ZER1 PHC2 ZFAND5 LSG1 ZNF48 METAP1 ZFAND3 WDR4 ZNF467 RHOG WDR36 ZNF746 TNFSF14 PHF23 NADK SAFB RAB11FIP1 PYGL PNPLA1 RIC8B RHBDD2 S100A9 NUP54 PLIN4 PHF2 THYN1 PXN TMEM14B PELI2 RBMX MRPL39
